Paper: PMC9214597
Source: Rummagene, which extracts columns of genes from supplementary tables. Genes are given as human symbols even where the study used another organism, and not in the table's order.

Column: etm-24-01-11414.nxml--Gene
Caption: to monocytes was determined. Gene specific primers for reverse transcription-quantitative PCR are shown in **Table I**  Gene specific primers for reverse transcription-quantitative PCRGAPDHVEGFNOX2TGF-βPDL1ARG1PDL2
Genes (6): ARG1 CD274 CYBB GAPDH PDCD1LG2 VEGFA
